Paper: PMC1347497
Source: Rummagene, which extracts columns of genes from supplementary tables. Genes are given as human symbols even where the study used another organism, and not in the table's order.

Column: 0335f7f2058799f16076304451e2dc7f_gkj135_SUPPLEMENTARY_MATERIALS.doc-2-Names_of_target_genes
Caption: [Supplementary Material]
Genes (20): TMOD3 KLF5 MTPN SMC1A ACTG1 VEGFA TMEM184B GPD1 SMAD1 CLOCK MAPK14 G6PD PTEN RPIA BDNF JPT1 HOXB8 NRAS DMTF1 EIF3J

Column: 0335f7f2058799f16076304451e2dc7f_gkj135_SUPPLEMENTARY_MATERIALS.doc-2-Ensembl_gene_ID
Caption: [Supplementary Material]
Genes (28): G6PD STK3 EIF3J MAPK14 RPIA GPD1 PARP8 MTPN SMC1A PTEN DMTF1 VEGFA SMAD1 CSF1 DLL1 NMI CLOCK TMOD3 FBXW11 POU4F2 TMEM184B BDNF EZH2 ACTG1 HOXB8 JPT1 CXCL12 KLF5
